Paper: PMC10719245
Source: Rummagene, which extracts columns of genes from supplementary tables. Genes are given as human symbols even where the study used another organism, and not in the table's order.

Column: 41467_2023_43630_MOESM4_ESM.xlsx-Sheet1-Supplementary_Data_table_qRT-PCR_analysis
Caption: according to the manufacturer’s recommendation. In experiments shown in Fig. 2b and Supplementary Fig. **1a–c**  Suppementary Data 1
Genes (17): IDO1, NCAM1, SYP, NMRK1, YAP1, AFMID, HAAO, NMRK2, CHGA, KMO, GAPDH, TDO2, PKM, KYNU, QPRT, ACTB, IDO2
